Source: Rummagene, which extracts columns of genes from supplementary tables. Genes are given as human symbols even where the study used another organism, and not in the table's order.

Genes (12): HK1 PCCA UCHL1 CTPS1 PIK3CD PYGL CXCR4 MAP3K8 CELSR1 SKIL FLNA XDH
Column: 13071_2021_4739_MOESM5_ESM.xlsx-PANTHER-Input
Caption: Following Cryptosporidium infection for 24 h, a total of 178 (including 128 up- and **5**)  Additional file 5: Table S5. KEGG pathway analysis of genes producing DE circRNAs (XLSX 75 KB)

Genes (12): ALDH1A1 EHHADH CHST15 SMPD2 CTPS1 DHTKD1 SYNJ1 PCCA PYGL PIK3CD XDH HK1
Column: 13071_2021_4739_MOESM5_ESM.xlsx-BioCyc-Input
Caption: Following Cryptosporidium infection for 24 h, a total of 178 (including 128 up- and **5**)  Additional file 5: Table S5. KEGG pathway analysis of genes producing DE circRNAs (XLSX 75 KB)

Paper: PMC8101149
